Paper: PMC11997035
Source: Rummagene, which extracts columns of genes from supplementary tables. Genes are given as human symbols even where the study used another organism, and not in the table's order.

Column: 41467_2025_58524_MOESM1_ESM.pdf-1-PVR
Genes (19): TGFBR1, BTN3A1, VTCN1, CD5, BTN2A2, SERPINE1, RNF10, CD276, PROM1, SIRPA, THBS1, CD80, CD86, IFIT3, IFNGR2, TLR2, THBS2, ADORA2B, ARG2

Column: 41467_2025_58524_MOESM1_ESM.pdf-1-B2M
Genes (21): KDR, TAP1, HMOX1, CXCR4, CD55, IFNGR1, SMAD2, CD38, NT5E, FGFR3, MMP7, IDO2, NCR3LG1, HLA-C, CR1L, HAVCR2, HLA-B, CD46, ENTPD1, PIK3CG, CD47

Column: 41467_2025_58524_MOESM1_ESM.pdf-1-CD274
Genes (21): IL12A, HEBP1, PRF1, AIM2, LAG3, ITGAX, HLA-G, CD160, MX2, DPH6, EMB, ENPP1, POMC, FOXP3, ICOS, HLA-A, PDCD1LG2, CD28, NCR1, IL1R1, FASLG

Column: 41467_2025_58524_MOESM1_ESM.pdf-1-PDCD1
Genes (20): TMIGD2, IRF1, BTLA, ABHD17A, HLA-E, TGFB2, NCR3, HLA-F, GZMA, DPP4, CTLA4, CD226, HHLA2, TGFB1, MIF, TIGIT, NCR2, SEC14L2, ALCAM, IRF7

Column: 41467_2025_58524_MOESM1_ESM.pdf-1-CD27
Genes (15): CD40, CD70, TGFBR2, IDO1, CALCA, CD14, GNLY, VIP, LGALS3, GATA3, IL6, LGALS1, TDO2, IL1RN, CSTA

Column: 41467_2025_58524_MOESM1_ESM.pdf-17-ST8SIA3
Genes (6): ST6GALNAC1, B3GNT6, CSF1, ADORA2A, B3GALT1, SIGLEC7

Column: 41467_2025_58524_MOESM8_ESM.xlsx-Fig_8i-Unnamed_0
Genes (9): SIGLEC12, ADORA2A, B3GALT1, B3GALNT1, B3GNT6, CSF1, ST6GALNAC1, ST8SIA3, SIGLEC7

Column: 41467_2025_58524_MOESM8_ESM.xlsx-Fig_8K-Unnamed_0
Genes (9): FZD9, TPD52, SP3, BCL2, DENND1B, PTPRC, CASP8, PLCG2, ITK

Column: 41467_2025_58524_MOESM8_ESM.xlsx-Sup_Fig_2a-Unnamed_2
Genes (23): MGAT3, B4GALT1, MAN1A1, ALG12, MAN2A2, MAN1A2, MGAT5, FUT8, ALG10, ALG9, ALG2, MGAT1, RFT1, ST6GAL1, ALG11, MGAT4A, ALG10B, MGAT2, STT3B, MAN2A1, MGAT4B, MAN1C1, ALG13

Column: 41467_2025_58524_MOESM8_ESM.xlsx-Sup_Fig_2a-Unnamed_3
Genes (23): DDOST, ALG14, ALG3, DPM3, MAN1B1, DPM2, DAD1, DOLPP1, GANAB, DPAGT1, RPN2, TUSC3, DPM1, MGAT5B, ALG5, MOGS, B4GALT3, ALG8, RPN1, ALG6, STT3A, B4GALT2, ALG1

Column: 41467_2025_58524_MOESM8_ESM.xlsx-Sup_Fig_2a-Unnamed_4
Genes (23): ADORA2B, BTN3A1, IFIT3, BTN2A1, SIRPA, CD276, VTCN1, PVR, CD80, STAT1, ARG2, RNF10, IFNGR2, CEACAM1, CD59, THBS2, BTN2A2, TLR2, CD86, SERPINE1, THBS1, TGFBR1, PROM1

Column: 41467_2025_58524_MOESM8_ESM.xlsx-Sup_Fig_2a-Unnamed_5
Genes (23): FGFR3, CR1L, ENTPD1, PIK3CG, HLA-B, TAP1, NT5E, CD55, NCR3LG1, CXCR4, HAVCR2, SMAD2, IFNGR1, CD38, CD46, ADORA2A, B2M, HLA-C, HMOX1, CD47, KDR, IDO2, MMP7

Column: 41467_2025_58524_MOESM8_ESM.xlsx-Sup_Fig_2a-Unnamed_6
Genes (23): PRF1, IL1R1, NCR1, CD274, FASLG, DPH6, HEBP1, HLA-G, ITGAX, LAG3, CD28, PDCD1LG2, EMB, ICOS, CD160, IL12A, AIM2, HLA-A, POMC, ENPP1, FOXP3, MX2, SMAD3

Column: 41467_2025_58524_MOESM8_ESM.xlsx-Sup_Fig_2a-Unnamed_7
Genes (23): PDCD1, CTLA4, IRF7, HLA-E, HHLA2, TMIGD2, TIGIT, IRF1, ABHD17A, TGFB2, NCR2, MIF, IFNG, SEC14L2, NCR3, BTLA, ALCAM, CD226, GZMA, TGFB1, ARG1, HLA-F, DPP4

Column: 41467_2025_58524_MOESM8_ESM.xlsx-Sup_Fig_2a-Unnamed_8
Genes (20): LGALS1, LGALS3, ADA, CD40, NHERF2, IL1RN, CD70, LY96, VIP, CD27, CD14, TDO2, IL6, TGFBR2, IDO1, CALCA, GNLY, CD19, CSTA, GATA3

Column: 41467_2025_58524_MOESM8_ESM.xlsx-Sup_Fig_13b-Unnamed_3
Genes (11): B3GALT1, SIGLEC7, B3GALNT1, SIGLEC12, CSF1, ST6GALNAC1, B3GNT6, HLA-G, ST8SIA3, ADORA2A, B3GALNT2

Column: 41467_2025_58524_MOESM8_ESM.xlsx-Sup_Fig_13d-Unnamed_2
Genes (12): PLCG2, H2BC7, H2BC9, HMGB2, PTPRC, TPD52, H2BC3, NOTCH1, IL20RB, ITK, FZD9, SP3
